Source: Rummagene, which extracts columns of genes from supplementary tables. Genes are given as human symbols even where the study used another organism, and not in the table's order.

Genes (320): CDKN3, TRPC6, FTCD, KPTN, ADAT1, PRR36, CHODL, RPRML, ZNF25, INCENP, RASD2, MYZAP, PPRC1, CMAS, PHLPP2, LEO1, ANKLE2, NOS2, SUMO3, STS, SPPL3, UTY, COL2A1, MYO5A, OTUD7A, BRINP1, LRFN3, LONP1, LOC102724594, BEGAIN, UBL4A, TUB, CREBL2, PIGT, CYP1A1, AMN1, CLTC, KCNB1, DNAJB7, CDC50B, MMS19, SLC38A6, NSMF, ZNF592, NOLC1, RANGAP1, GVQW3, DDX6, USP11, MAPK8IP1, ST8SIA2, ZNF549, MAB21L1, TMX3, PBX4, LRRC36, ZNF280B, SLC35G6, ARHGDIG, LARP4B, WDR24, MEIS2, ACE, ZNF681, SORL1, SVIP, RHOT1, RAB40C, AP1S2, ACLY, PPP1R12C, HECTD4, GSE1, C1QL3, SH3KBP1, TCF25, RTN4R, FSCN2, KIAA0513, SLC9A6, RPH3A, SPINT2, MAP3K14, GAREM1, APC2, TMEM121B, MINAR1, RORA, POLR2C, ATP9A, NIN, TAC3, USP22, TNFRSF11A, SMPD3, CDK17, CAMK2G, IDH3A, GRIN2A, ZNF213, SMIM10L2B, CACNA1B, NOG, N4BP1, ZPR1, MAPKAP1, AP2B1, ASPHD2, DPF1, PABPC1L2B, BAIAP2, ALKBH1, GSG1L, DKC1, SPATA2, DUT, CTCF, AP2A2, MOCS3, RAB3D, FAM219B, ZSWIM3, KIF3B, EML1, APPBP2, ARMCX1, FOXK2, ANKRD34C, GPR68, ACOT8, FBXO3, PIP4K2B, ATXN7L3, RCVRN, SLC16A7, DUSP3, GLYR1, SRPRA, FSD1, PDXP, NYNRIN, CALHM1, C17orf75, TULP2, FAM110A, NARS2, DNAJA4, GNAL, ARHGDIA, DLG3, VPREB3, ACOT4, KCNH3, CACNA1A, SYT7, BAIAP2L2, C1QTNF4, HYLS1, ZNF470, BSCL2, RAB40A, LSM14B, RHOF, CBARP, ZNF626, CCNA1, HS6ST3, ASB16, AARS1, WIPF2, CCDC177, YBX2, KLHDC2, HDAC5, BCAS3, BMP2, EGR2, PUS1, ZNF653, TCEA2, SLC26A11, CCNY, NMT2, CABIN1, OCRL, RNF157, SLC68A1, PIP4P1, ANKRD27, IGFBP6, ZNF233, MYBBP1A, HS3ST3B1, ACAD8, DDX3Y, TLE4, CILP, PDK2, SORCS1, SBK1, PKIG, LETMD1, DPP3, ASB2, VAPB, SLC2A14, CACNB2, KCNN1, ZNRF1, BICDL1, ADGRL1, KLHL22, ZDHHC5, KRTAP5-8, ZNF628, TMSB15A, CRIP2, ZFP92, NOMO1, KCNAB3, PISD, RPAIN, GABARAPL1, GID4, REXO1, FIGNL2, CABLES2, RAD51AP1, CCN3, P2RX6, NBR1, NRSN2, ERVK3-1, KCNV2, TBC1D22A, ZNF574, GAS6, STIP1, KRT8, GCH1, SLITRK4, DCAF11, CALY, CLTCL1, CERK, TIGD3, PIWIL4, ASPG, PPM1E, CYGB, CARMIL3, MYO15A, SLC30A4, NECAB3, GPN3, RPP25, MISP, SLC37A1, MOCOS, APP, ASB7, REPS2, MAGEC3, AMN, PDE4A, GUCY1A2, MICAL2, SULT2B1, DNAJC25, KPNA3, DOLK, GABRQ, VSTM5, SYTL2, PRRT2, SLC8A3, GLS2, CORO1C, MRPS16, SEL1L, CAMKK1, CCNF, ENOX1, HPS6, ZNF689, MAP2K4, EID2B, EFL1, IPO7, B4GALT6, DOK6, GPATCH1, TMOD1, YARS2, CDCA5, SCO1, FOXRED2, KCNMA1, RPAP1, PTF1A, SLC39A9, NUMBL, TRIM3, NDN, RAB3A, PRKACA, DESI1, HERC1, NSMCE3, LHX2, CDK20, MACROD2, PAK1, TM6SF1, BMAL1, AKAP8, ABCC8, KAZALD1, NPTX1, MAPK6
Column: elife-70779-fig8-data2.xlsx-Raw_enrichment_results-Unnamed_418
Caption: of the adjusted p-value of each term. See also Figure 8—source data 1 and **Figure 8—source data 2**  Enrichment results of the genes in the consensus module (colored ‘turquoise’)

Genes (327): L3MBTL2, ADGRL1, ARFIP2, CD226, MPND, ZNF180, FBXW2, G6PD, KLHL22, DTX1, TMEM132E, MLLT1, RIMS4, MORN4, HSFX1, ZNF835, NRBF2, APAF1, GID8, UPK2, EPX, NCBP1, ZDHHC24, MPP1, C12orf43, PIP4P1, MAFG, PFKM, CDH7, THNSL1, NEURL1, ZFP90, ATXN7L3, DEDD2, ST8SIA1, PWWP3A, ADAMTS5, SVOP, NEURL4, KCNH6, ARHGDIG, FAM216A, VCPKMT, SOHLH2, C20orf203, PLK5, TMEM191B, CAPRIN1, KCNJ12, ZSWIM3, FOXRED2, KCNC1, KRTAP5-9, ZBTB25, SLC25A15, TMED3, FBXO31, SEPTIN3, PRPSAP1, GAS7, INTS5, WDR37, FBXL16, SLX9, SLC1A6, MAPK6, ZNF41, CYP2A6, PVALB, GLTPD2, STXBP6, CPNE6, FHOD3, ABHD12B, PGAP6, SMIM10L2A, CHRNA7, PABPC1L2A, LBHD2, ZNF584, LDOC1, BAIAP2, ME3, CNKSR2, SS18L1, ARMCX2, GALNT9, PLEKHD1, ZNF726, HACD3, SHROOM2, ZFP91, SEZ6L2, DLEU7, GNG10, AP3M1, POU6F1, CDKN1B, ZNF335, NLK, LRRC55, MUC6, SAMD14, XPNPEP2, WIZ, CBX5, SCAI, PTGIS, TLNRD1, HAPSTR1, GCH1, CAMK2G, FSCN2, GPRASP1, BICD1, OTUB2, NIN, GCAT, TLN2, HROB, PTPA, PANX1, G6PC3, DENND6B, PNPLA7, LMAN1L, TLK2, OPRL1, AKAP8, PDXDC1, CSNK1G1, ATP2A3, NXPH4, KCNA5, ARPP19, GLCE, VAT1L, AFG3L2, KRT18, NAPA, SPHK2, PTRH2, CDIPT, ZNF219, BTBD10, TRIB3, CATSPERG, TMEM184B, GNAS, PSMD7, SPRED1, GALC, JMJD6, ALKBH6, SLC39A6, ARHGDIA, ATF7IP2, PPRC1, SMNDC1, CARMIL2, COMMD3, ALOX12B, CDKN2D, BCR, DOK6, FTSJ1, OXGR1, UPB1, RPH3A, GNG3, DLK1, FBXO34, NHSL2, ZSWIM4, ARHGAP44, RPP25, SPINT2, SCG5, SLC8A3, GNB5, ASXL3, FOXRED1, BCAS3, MXRA7, ZNF248, TRIM37, TEDC2, DGKZ, RUNDC3A, GSE1, PNMA1, AFF2, FAM174B, GPATCH1, PRH1, COPS2, TRIM66, COASY, GLB1L3, WDR88, CEP126, KLF16, DHDH, USP25, CRABP1, SEPTIN5, CBLN1, MAP1LC3A, PRR14L, AQP11, BRSK1, CDC50B, RBBP7, FXR2, GALK2, SLC2A11, HRH3, ALPK3, SLC25A45, TGFBR3L, PI4KA, UBASH3B, TSHZ2, HACD1, KCNG1, EPN1, UBE2L3, FXYD6, NAGPA, SPRN, TBC1D31, C17orf75, NCAM2, ATP2B3, DOK4, TAFA2, VPS39, METTL15, TMEM266, CTR9, TEDC1, PDE4C, CRHR1, CFAP119, HAP1, PKP2, CPEB1, RAB40B, ST3GAL2, PBX3, PSMC4, TMEM179, TUBB8, PTGES3, PRPF40B, ADPRM, MPHOSPH8, PLPPR2, PLPPR3, LASP1, DDX25, SLC1A1, BIRC2, PNMA3, RSPO4, FLRT2, EFNA2, SCML2, TBC1D22A, ACTR1A, TMX4, CCDC88C, PIK3R2, ZNF416, CAPN5, WFDC2, MPP3, POLR3A, ACVR1B, ALKBH8, MED6, ENDOV, SERP2, KCNK4, ZNF286A, DNAJA4, GGNBP2, ECSIT, CTXN2, RABGGTA, NPEPPS, DCLK1, SESN3, PSD, SREBF2, NOLC1, DRG2, HSD11B2, SBK1, TVP23B, PCSK2, SNRPN, HPS4, DAGLA, ALDH1A2, GATC, ZNF33A, BOLA2, IL17RA, BCAS4, SPIN1, SLC2A3, TCEAL1, ZNF14, BTRC, FRMD3, PKNOX1, VPS51, PITPNM3, CHAMP1, ZNF430, FAM171A1, DEGS2, TENM4, TUBB3, BCL7A, ZNF174
Column: elife-70779-fig8-data2.xlsx-Raw_enrichment_results-Unnamed_419
Caption: of the adjusted p-value of each term. See also Figure 8—source data 1 and **Figure 8—source data 2**  Enrichment results of the genes in the consensus module (colored ‘turquoise’)

Genes (324): CHRM5, WNT3, R3HDM2, KATNB1, TTC9, AKAP8, B4GALT5, SOHLH2, CPLX3, AFF2, RLIM, CDH3, SCYL1, MINAR1, TAMALIN, NLGN2, CA4, ZNF503, RAD51D, ELAVL3, FAM171A2, ACOT8, SULT1A1, RORA, SLC4A8, CHODL, PEX26, SHANK3, MYO5A, CDKL1, ZNF335, YWHAH, GPRASP2, GALK2, NOL4, TTC19, FBXO31, U2AF1, DPCD, WIZ, RAP2A, GNB1L, SSTR3, SYT16, TSPOAP1, ZDHHC15, LPCAT4, CDYL2, SCN4A, CELF4, RIT2, ZNF25, DDX24, ZNF714, CTSF, MYZAP, TPM1, HUNK, WDHD1, TCF20, PFKP, STARD5, ZNF219, NOTUM, ATG13, DGCR2, EDN3, PGAP6, ZNF69, EFNB3, SFXN2, EIF5AL1, PALM3, JMJD6, TBCD, FEN1, ZNF668, RALGPS1, CLEC16A, CD99L2, AP3M1, SLC27A2, RUNDC3A, PTF1A, ZNF106, CEP170B, DCAF11, ABHD12B, FAM234B, GLB1L2, SACK1G, CATSPERG, UNC119B, HSP90AA1, ZNHIT2, JPH3, ALKBH5, PNMA6A, TOLLIP, HROB, ADARB1, SCN4B, PDGFD, PAK1, VMA12, ZNF33B, BFSP1, CSNK2A1, ATP9A, LRRC28, EIF4G2, METTL2A, MAFG, UBE3B, STN1, ELMOD1, TSLIG3B, NECAB3, EPS15L1, MN1, AZU1, B3GNT4, CHRNA5, SEZ6L2, NIPA2, INTS6, DBP, DUT, TNFRSF13C, CABLES2, TBC1D24, STK26, ACLY, CDON, ZNF286A, BLTP3B, TIRAP, SLC2A11, TP53RK, PDE4C, UBE2G1, SSBP4, COPB1, SERPIND1, LIN52, CARMIL2, DTX1, LOC102724594, PPP1R9B, DEF8, TIMM10B, CACNB2, CNTN5, FAIM2, CDK5R1, LRRTM3, SLC37A4, DUSP5, ALG1, HES7, DOK5, DOK6, KLF16, CD226, CCDC86, BAIAP2L2, PWWP3A, RTN4RL2, GRIN2A, KCTD13, BRCC3, ERICH6B, HSPA5, TRIM9, RADX, PI4K2A, NANS, TOX3, ASB6, TMEM185A, ZSCAN5B, IKBKG, DNAL4, MPP2, KCTD17, ZC3H7B, GPR83, PDE1B, ZMYND19, UBXN6, GPR158, ELOVL3, CLIP3, KIF23, KPNB1, ARHGDIA, ZNF551, PIF1, CCNA1, CEP76, RAB14, GGT7, MLX, SNAPC2, RNF121, NTRK3, GABRB3, PLK5, CYP2A7, FOXJ2, UGCG, CYB561, SERGEF, TOMM40, SUPT16H, CALCA, IL34, MINDY3, SHC3, SGSM1, CLCN4, POLE, DDX54, BIRC2, FBXL15, PLCB1, C2CD5, C19orf12, CARM1, SLC9A6, UBQLN1, GDPD1, TMEM65, MAP2K1, PEAK1, AP3B2, NRIP3, EBP, BMERB1, LIN7B, UBE2O, GFOD2, PVALEF, C17orf107, KANSL2, GGN, KBTBD6, PIGQ, ZSWIM9, MANSC1, WARS1, EIF5, ZNF597, LRRN4CL, PNCK, VAMP1, PLXDC1, NPTX1, IL11, KIAA0753, CHORDC1, CYP2E1, KLHL34, ADAT1, CAMKK2, SPATA7, KIF21A, MAP3K10, KCNA4, IGFBP6, PLPP6, SLC25A41, HRH3, SCAMP5, CUX2, PDHX, ZMYND11, APP, MAPK1, ADNP, ASB16, SULT1A4, CABIN1, LRP3, TAFA5, ZNF181, TRIP11, GNG13, ZNF493, NOVA1, TTC9C, MAP2K4, PDHA1, KCNQ2, GPRASP1, TOMM34, SPTB, PSPC1, ELK1, TMEM74B, CRABP1, PARP2, CCDC177, NOP9, NHS, PI4KA, ZNF526, MFSD11, BCL2L10, ZBTB45, NOLC1, MRM1, TMEM97, DNM1L, PRIM1, PEG3, NETO1, ANKRD42, JHY, ESRRA, CSNK1G2, SLC35F4, KCTD14, PPM1H
Column: elife-70779-fig8-data2.xlsx-Raw_enrichment_results-Unnamed_420
Caption: of the adjusted p-value of each term. See also Figure 8—source data 1 and **Figure 8—source data 2**  Enrichment results of the genes in the consensus module (colored ‘turquoise’)

Genes (321): PIANP, MEIOC, GABPB1, MTRF1, PIWIL4, GBF1, BORCS5, PITRM1, SLC39A6, CAMTA2, ASB16, BTBD1, MAFG, TBC1D8B, CYP24A1, CTXN1, DKC1, LSM14B, TLN2, ZNF878, SEPTIN5, ADORA2A, MMP24, DNAJC24, VSTM5, BAIAP2, GPI, RPS6KA6, NR2E3, MMP15, TTC9B, AHNAK2, RITA1, METTL22, ATXN7L3, KCTD14, AP3D1, GNPNAT1, TMEM74B, GABRA5, RAB40C, ELOVL3, RND1, C19orf73, LSM12, PDGFD, CBLN2, FXYD7, DENR, ALG8, SKIDA1, BAG5, MPP1, JPH3, SCN8A, RBM23, CACNA1H, GSG1, FGF8, CALCA, VAC14, CBX7, TK1, SP6, CMIP, GABRQ, SRPRA, RGS6, MAZ, BCAT1, MIS18A, PTER, YIPF2, TOR1A, FAM171A2, FGF13, KCNS1, MTHFD1, IPO5, EEF1A2, DET1, ZNF385C, SPRED3, DBNDD1, TCF20, RAB15, PGBD4, ZNF33A, CKAP5, ATOH7, GEMIN7, UBE2S, ZSCAN1, ATP7B, LOC122526780, SSBP4, AP2B1, PDXK, PGAM5, PPP4R4, GPRASP3, PDE2A, ZNF653, CCT8, CD274, CORO2A, BRSK2, PAK5, AVPI1, CACNA1G, SIPA1L1, EPS15L1, FBXO34, B9D2, MBTPS2, DHX40, RAB11FIP3, CHD3, TUBGCP5, ACACA, SIAH3, SLC35E1, FBXO22, TUBA8, STXBP1, DLG2, ZSCAN5A, CHGA, RNF43, SLC12A5, IPO7, REXO1, C10orf95, PITPNB, APC2, RPGRIP1L, GIT2, PDZD4, ELAC2, HECTD4, KIRREL3, ZNF215, ARK2N, RAB39B, R3HDM4, SPATA2, ARPP19, ZP1, SNAP29, CENPV, COCH, SPNS2, ACTR6, SEMA6B, HCCS, IDS, YARS2, DMXL2, POLR2A, NRSN2, GALNT18, RASGRP1, ZSWIM3, ZNF839, TEF, TMEM223, CAPN1, RNF34, FAM90A1, TVP23A, PTPRM, ZNF569, NEXMIF, ACE, LRRC4C, BMS1, INHBC, DPY19L2, ZWILCH, WDR25, RASGRF1, EIF3C, APPBP2, SYCE1, DAB2IP, LINGO1, HERC1, WIZ, GGN, SH3KBP1, ALDH1A2, SARM1, DACT1, CYTH2, GSK3A, ZNF503, CLMP, KLHDC4, NOTUM, PTGR3, SUPT16H, GID8, RETREG3, GRIA4, EFL1, CBLN4, SLC8A3, AS3MT, CKS2, TPSB2, B3GAT1, RBM20, CA11, LYSMD4, CCNE1, GPRASP2, MAPKAP1, GNB5, PIP4P1, HPRT1, SEC23B, RAI2, DDX54, LDHC, KCNMA1, MTFMT, PARD6A, MOV10L1, CCNA1, PPM1F, HYOU1, ULK3, CSNK1G2, MPZL3, LRRC37A3, SYN3, TTC8, GJD2, TUBB4A, CD99L2, CACNA1B, SYNDIG1L, IL17RA, RTL10, SYT4, MAP1LC3A, ATP8A2, CACNB1, MAPK3, RMI1, KCNB1, SIRPA, IPO4, SLC2A13, TRPC6, SLC35F2, TANGO6, MOCS3, ARNT2, RMI2, RPRML, SPPL3, CCDC87, PPP1R1A, THAP11, ATP6V0C, ZNF208, GAD2, VAMP2, DIP2C, ELL, GNG2, SLK, RACGAP1, NCAM2, SNX32, SUSD1, NIN, GRK3, FSCN2, KCTD13, SLC25A15, ACR, MYG1, NETO1, CCNDBP1, ASIC2, TAC3, PNMA6F, RRP7A, SEH1L, SSTR3, CYGB, INSC, TBC1D25, CENPN, INCENP, ZNF493, SFTPA2, CCDC144A, PYDC1, RAC3, TYW2, MFSD11, KCNJ4, B9D1, RPS6KA4, COPS2, BSCL2, NR4A1, YPEL4, ZNF749, CHRNA5, MIEF2, NYNRIN, PRKACA, ABCC1, ARHGAP44, VAT1L, SLX4, TLK2
Column: elife-70779-fig8-data2.xlsx-Raw_enrichment_results-Unnamed_421
Caption: of the adjusted p-value of each term. See also Figure 8—source data 1 and **Figure 8—source data 2**  Enrichment results of the genes in the consensus module (colored ‘turquoise’)

Genes (319): ZNF628, HACD3, ESYT1, HPS4, ERC1, KBTBD6, TASP1, TUNAR, DOC2B, ADNP, ZNF772, MEI1, AGTPBP1, TRAF3, MED31, ZNF711, PACSIN2, MED26, CDKN3, NPM3, RYR1, ZFP64, L1CAM, TM6SF1, PIGT, MYBBP1A, CNNM2, TTLL1, TUBB8, RNF139, MCOLN1, JAG2, TRIB3, DENND6B, ZNF582, CLP1, HNRNPL, MOAP1, NPIPB12, RGS9, EIF2S1, G6PC3, ANKRD26, PVALEF, COX10, PSD, TMEM132E, ARVCF, PANX1, RNMT, CDK8, SLC35E1, KPNB1, CSTPP1, RIC3, MTCL1, KCNG2, REX1BD, DMKN, CDH22, PRPS1, ZNF675, FXYD7, PDPK1, RMI2, CFAP410, CDH13, SPTLC1, STRN3, DTWD1, PSMC1, KDM2B, UBE2I, ZFYVE27, ASIC1, CIC, USP47, LHX6, FAM209B, TTC9, STXBP6, FSIP1, FOXRED1, PGS1, CYB561, ACVR1B, IGFBP6, HAS3, GBF1, PARP6, PLBD2, CERS3, HTR2A, PPFIA3, PPP1R13B, MSANTD4, BEX1, IDH3A, KISS1R, TMUB2, FAAP24, PRPS2, CMIP, ADAMTS10, RPH3A, C1QL3, SCML2, RAC3, MOSPD1, NRXN2, SNN, VWA8, BBIP1, DMXL2, ST8SIA5, SYNGR1, SLC25A16, TMED3, TTC36, DOC2A, CNTN1, SLC35A2, CFAP20, PLCXD1, USP22, ZNF287, PLD6, RUNDC3A, PEX26, ABAT, PDZD4, ZNF843, ABCB9, RPP25, BIRC2, JKAMP, MTMR4, WDR74, RBM23, FHOD3, MEIS2, URB1, INIP, TIPE1, TIGD3, SLC25A15, LPCAT4, APP, NOMO3, ADGRL1, RCN1, STAC2, TIMP2, NKPD1, ACOT4, NPTXR, TLNRD1, P2RX6, CLTC, LMTK3, SESN3, WDR13, GSS, TLN2, PRDM10, FUT1, PPP1R3E, API5, MYO5A, ZFP3, ABHD12B, SLC68A1, GRIN2B, C12orf43, MESP1, TOM1, JMJD6, PDXP, LDOC1, ADAM11, PIF1, KLF16, DOK5, AKR1E2, NDN, EPS15L1, THRSP, KLHDC4, ZNF563, PRRT2, ARK2C, PTGIS, TRAP1, GABRG3, ZBTB25, REXO1, TVP23B, ARF3, MAGEE2, BCAS3, EPB41L1, UNC119, KICS2, INSC, FKBP1A, SLC35F4, SS18L1, TIMM29, POLR3A, ZNF689, MAP7D2, GSTO2, KRAS, ARHGEF17, STMN3, CHRNA4, NRG4, CALB2, ZSCAN29, ZSCAN18, RITA1, CTR9, PFAS, MYZAP, LYSMD2, TADA2A, RAB40C, UPB1, NAB2, TDP1, GNAZ, LCTL, ANXA11, TXNDC16, C11orf58, ZNF574, ELAC2, TMEM59L, BRCC3, TMLHE, IQSEC3, SLC7A4, EDC4, KCNH6, ZNF407, HUNK, C11orf68, PTCHD1, NOTUM, INHBE, CBX5, ALG11, DUS1L, STK24, GRAMD1B, CDT1, KCNAB3, GABBR2, TCEAL1, USP20, CREBL2, BTBD2, PBX3, MAFG, KIF21A, XBP1, GRK3, INSM1, LURAP1L, NSDHL, GNB1L, GNG3, DIRAS1, RIC8A, PDYN, PRR15L, RHBDL1, RASGRF1, KCNH4, MOB2, SH2D3C, BEGAIN, DCAF4, CENPN, TUBG1, DDX10, PLD3, C19orf12, RASL10B, RET, FTO, COMMD3, USP35, SPTY2D1, NETO1, GMPR2, TMEM191B, SENP3, PRPF19, M6PR, TIAM1, KLHL26, ATP2A2, CA10, DPAGT1, SYTL2, AP3B2, CD99L2, TPM1, INTS5, LARP4B, ECSIT, SPTBN2, MPHOSPH8, THAP11, PARPBP, ZNF33B, PTMS, LTBP2
Column: elife-70779-fig8-data2.xlsx-Raw_enrichment_results-Unnamed_422
Caption: of the adjusted p-value of each term. See also Figure 8—source data 1 and **Figure 8—source data 2**  Enrichment results of the genes in the consensus module (colored ‘turquoise’)

Genes (317): CACNG5, ALOX15, TGM1, CBFA2T3, FASN, ANAPC7, CFAP119, LBHD1, NR4A3, TMOD2, TTLL1, ST6GALNAC6, ADCY9, NCR3LG1, ZNF559-ZNF177, DDX21, SULT2B1, SUCLA2, PIP4K2C, ACTR1A, ZG16B, IGSF22, MAGEC3, TMEM132A, ESRP2, RORA, PAK3, MTRFR, PIM2, DLGAP4, UPK1A, ZDHHC5, WFDC2, GPR137C, TAMALIN, SPTBN4, CDT1, ADAMTS5, TUBGCP4, RAB6A, ASB7, ZNF549, RASGRP2, SPRED1, TM7SF3, SYNJ1, CCDC47, TLCD3B, RAE1, AP4S1, RAC3, MIS18A, SHOC2, SYT4, TMEM191B, ZSCAN2, C11orf58, MGAT3, GPR12, TMED3, GCAT, ZDHHC21, HLF, CSNK2A2, TUBG2, ALG8, SACS, MACROD2, BAIAP3, DYM, PRMT5, PDGFD, ESRRB, SACK1G, EIF1AX, RNF41, PHLPP2, TPM1, KREMEN1, LRFN1, R3HDM2, GNAO1, C14orf132, METTL2A, KCNJ12, DTX1, TINCR, CCDC106, P3H3, THOP1, GPR83, MED26, SMARCD1, SLC17A7, CAMSAP3, DUSP8, PDE1B, CALM1, KCNG1, ARHGAP20, GCH1, MAPK6, CAMKK2, NT5DC3, NUP88, DOK5, CBX6, BLOC1S3, ZSCAN22, TP53RK, ZNF470, CHM, GPATCH1, HUNK, PLBD2, SPRING1, TMC2, IARS1, DNAJC5, C17orf100, PRDM10, RASGEF1A, TXNDC11, TMEM25, BTBD6, RHOF, CMIP, SP6, LMO1, ALOX12B, LIG3, RPS6KA6, TOP6BL, CALML3, APBA2, ACP2, MAP3K9, CDHR1, SLC22A17, CCDC144A, SBF1, WDR24, TTC9C, FBXO22, BMS1, CHTF8, EIF4G2, EDC4, PNMA1, SLC9A6, TCP11L1, CSNK2A1, PITPNB, BCR, MASTL, HS3ST3B1, ZNF74, GUCY1A2, SLC66A2, PTF1A, CDIPT, RTN3, EIF1AD, GPR176, CANT1, TMEM186, RALGPS1, DKK3, GALR1, RUSF1, MAP2K1, CDKL5, ZNF69, AMN, SFRP5, CDH13, TRIM9, MEX3B, KBTBD6, AP3D1, DAPK1, GDPGP1, CAPN12, HRH3, MFSD11, KCNIP2, KBTBD3, SPRY3, SNN, EIF5AL1, VSTM2B, NMT1, ALDOC, MCAT, HACD1, FBXL15, PSMC1, ZFP37, TCEAL1, DHDH, CSNK1G2, SUMO3, APLP2, PAFAH1B3, TM9SF2, RANGRF, SLC35A2, GJD2, SPATA2, DNASE1L1, FBXL16, TENM4, NOVA1, GPR107, KCNQ2, MYG1, PNMA3, WDR37, FBXL14, DLK1, ACOT9, SREBF2, CBLN4, ACBD4, NFE2L1, ACE, XPOT, TRAPPC2, APMAP, SGSM1, SMARCA4, SEZ6L, FLCN, TDRD9, ARMH4, CRTC1, SLC7A8, SCN3B, COASY, FAM171A2, CKAP2, SIRPA, DUSP14, MTHFD1, LRRK2, PTGR3, DDN, AAGAB, TMEM191C, LIAT1, DGKH, SLC35E1, SQLE, UBE2L3, CCNE1, GGNBP2, ATP6AP1, DGCR6, SIRT3, TMEM38A, AKAP8, CELF6, MTFMT, TMLHE, VAPA, KLHL26, GSK3A, HSD17B12, MAZ, TMEM229B, ARPP19, ATXN7L3, NOTUM, DUS1L, KCNB1, RASD2, BORCS5, POLR2E, MAST1, SORCS3, GPR19, CBX8, CNTN5, ASMT, H4C16, SCYL1, ZNF286A, GABRA5, RBM18, NAALAD2, RTL10, INA, TRIM37, FXR2, TIRAP, PPHLN1, UNC79, SPINT2, ZFYVE1, ARNT2, FBXL20, SLC27A2, MTRF1, HOMER2, SLC38A8, MMP24OS, DNAJA4, PSD, C2CD2L, CA12, ARHGDIA, ZNF519, AKAP5, WNT5B, NSDHL, ZMYND11, ACSL4
Column: elife-70779-fig8-data2.xlsx-Raw_enrichment_results-Unnamed_423
Caption: of the adjusted p-value of each term. See also Figure 8—source data 1 and **Figure 8—source data 2**  Enrichment results of the genes in the consensus module (colored ‘turquoise’)

Genes (320): TOM1L2, H2AJ, FBXL15, FSIP1, XBP1, EFNB3, YPEL1, NANP, FARSA, EIF2AK4, PRR19, ADNP2, SPRING1, ELFN2, CRABP1, RS1, RSL1D1, ZNF667, PNMA6A, ARK2N, MN1, CACNG4, CD82, FAM171A2, B4GALT5, CST6, SLC35F2, FBXL16, UNKL, PPME1, ARVCF, MEIS2, SRXN1, CBARP, SORCS1, GARNL3, DDX54, TUBA1B, PLA2G15, RABGGTA, TRPC5, AASDHPPT, ZNF774, KLHL22, PTPN5, KRABD5, ANKRD42, ZC3H7A, TRIM66, MYO5B, MAFG, RNF112, ZNF584, GALR3, AKAP6, SLC7A8, CABIN1, DHRS13, NUDT15, LRRN4CL, SIK2, PDCD11, THNSL1, PNCK, FBXO34, ZFP64, RPAIN, ZNF556, PTGES3L, CDIP1, UBE2L3, TMPRSS9, ADARB1, MMD, BSPRY, TIAM1, TSHZ3, PCSK2, CRTC1, OTUB2, SEZ6L, AP1S2, ALDH1A2, C10orf95, CIC, SBNO1, GNPNAT1, UBE2Z, CACNA1C, TBC1D30, YBX2, KCNG2, SPTB, NPIPA7, COCH, GPN3, EEF1A2, ADRA2A, FASN, TIMP2, CS, GSKIP, OTUD5, PMEPA1, PPP1R3E, PRR36, AP1G2, UTP4, MAPK8IP2, ZNF668, ZNF416, MAPK3, RASL10A, PRDM10, CATSPERG, FLYWCH1, ZNF512B, KCNH6, CALM1, ACBD4, ANKRD27, CCSER2, NCS1, VAPB, ZWILCH, RAB9B, CA12, PCDH19, ZNF410, VWA8, MAP4K2, ARCN1, ARSL, NCR3LG1, MADD, HEXIM1, BTBD18, DBP, ENTREP2, ARMH3, MBTPS1, PUS7L, MED21, SLITRK4, CDH13, ZNF239, RET, PCCA, FOXK2, APBA2, AURKA, DNAJC28, PLD6, SUGP2, CNTN1, TTC19, NDEL1, RABGAP1, CSNK1D, TP53BP1, CTSD, ZNF286A, NEUROD2, TRPC6, ZCCHC12, ZNF592, INHBC, CBX4, SPAG4, MARK4, CENPP, SUGT1, DIP2C, USP35, ZNF878, NFE2L1, KCNJ11, CREBL2, PPP1R1A, SYT12, MINK1, SEZ6L2, KIFBP, SFTPA2, SPRY3, GOT2, C15orf61, HSP90B1, BMAL1, CBX8, TM2D3, TNFRSF13C, LBHD2, RIOX1, GOLGA7B, DGCR6, SOCS7, CBFA2T3, GALR1, LRP3, STAM, RAD51D, WIZ, GDI1, AKAP11, NRG4, WASHC5, CDK20, LHB, TTC7B, SFXN2, GID8, LDOC1, TMEM179, LEO1, PDYN, RCCD1, HNRNPL, ZNF778, ESRP2, GDPD1, DACT1, MED26, NDRG3, CNKSR2, BCL2L10, PFKP, APLP2, STX17, SYNJ1, BTBD1, PMM2, SMIM17, PDCD7, USP12, CDKN1B, ALOXE3, GNB3, TMEM38A, CACNA1I, KDM2B, RAC3, ARNT2, BCL7A, URB1, CHRM1, FREM1, ANKRD16, EIF2S3, RAB18, LETMD1, AMFR, PNMA6F, FAM222B, DHRS11, GNG2, SAFB, KIRREL2, HINFP, NAPG, PIN1, RNFT2, TMEM97, TTLL12, CD6, BCAS4, RTL1, ARG2, GALNT18, CHORDC1, PSMD13, ADAMTS8, RAB3D, MTRF1, PIP5KL1, PRRT2, PROSER3, BTBD2, ZBTB25, PIWIL4, MEIOC, ZNF821, CEMIP, SIAE, IRF2BPL, LTBP4, EFL1, RGS6, ADSL, TPM1, VPS53, DMXL2, NOP56, GRIA4, NECAB2, ZFTA, FBXL14, NR4A1, SCAF1, TLK2, CSTF3, CBX5, ZNF711, THOP1, ACOT8, KCND1, HERC1, ESCO1, HCN4, SCN4A, CACNA1H, SIN3B, SNX32, CRIP2, DGCR2, RETREG3, KCNB1, SYNGR1, CPAP, TIMM50
Column: elife-70779-fig8-data2.xlsx-Raw_enrichment_results-Unnamed_424
Caption: of the adjusted p-value of each term. See also Figure 8—source data 1 and **Figure 8—source data 2**  Enrichment results of the genes in the consensus module (colored ‘turquoise’)

Genes (320): WBP11, DDX10, MSANTD4, C17orf107, UBE2Z, OCEL1, CD276, DAAM1, BMAL2, ZNF132, FLOT2, MAPK8IP3, RMC1, PDE1B, CCDC188, EFNA2, LRRC37A3, ENO2, VWCE, HACD3, CHMP1B, EPOP, YEATS4, NOTUM, SULT4A1, CDIPT, FAM234B, ABCG4, DNAJC5, SRP54, RAD23A, OPCML, YPEL1, P4HA3, CSNK1D, FBXW8, CEP126, PITRM1, TM6SF1, BEAN1, STRBP, DNASE1L1, NOP9, GPR19, CEMIP, RASGEF1A, CHD3, RTN3, PPP1R3E, RPS6KA5, ZIK1, CCDC92, CALHM1, PKP3, HEXIM2, ERCC2, PHLDA2, GUCY1A2, DYRK1B, KRT86, DOC2A, LYSMD2, ZSWIM3, NARS2, SLC66A2, WDR44, GID4, CLTCL1, RASL11A, CEP170B, GAL3ST3, RORA, CA12, SYNE4, ZFY, TLE6, KLHL34, NRIP3, DUS1L, XK, MAP2K5, AFF2, TMEM266, TDRD12, ALPK3, SERP2, C2CD4C, NUDT21, XKR7, CSNK2A3, GGN, NPIPA9, XBP1, TPSB2, LRFN3, NUTM2B, INVS, TTC39B, NIP7, EIF2AK4, VTI1A, STEEP1, CNNM1, SLC25A25, LARP4B, NSMCE3, SMIM45, MRM1, PRPH, HERC1, PHLDB3, HRK, FAM161B, RNF215, PITPNM3, HES7, B3GNT4, BSCL2, PPHLN1, HUNK, WASHC2C, ANKRD54, POLR2A, ADAMTS8, NALCN, FDXACB1, STK35, MAPK1, ZNF304, FOXK2, APLP2, PTGIS, C11orf68, SPIN1, RASL10A, KIAA1549L, RDH11, GPR158, MCHR1, PHOSPHO1, SESN3, EIF2S1, ZDHHC13, RUNDC1, CLCN7, CELF1, DGKH, SHFL, MPP7, RNASEH2B, SEZ6, HEXIM1, CA11, SLC7A6, NLE1, ARK2C, MPPED1, CCDC47, DDX24, GRIPAP1, CPNE7, KREMEN2, LRTM2, ZNF618, LCTL, RBM12, TTC19, CHRNA5, CBX4, TSPAN18, CTXN1, AP1M1, HSP90AA1, PPFIA3, VWA8, ADNP, ZNF267, GNB5, ENTREP2, SIN3B, ARMC6, PGAP3, ZNF48, WNK2, CNMD, VMA12, ARMCX2, GSPT1, HMCN2, PLCXD1, PYDC1, UNC45A, SLC47A1, TUBG1, GPI, DCAF4, SCRT2, PCBP3, AS3MT, CCDC88C, KCNQ2, MIP, BCAS4, GRK2, MGRN1, RNF41, SLC25A42, MBTPS1, TBC1D8B, PDXP, MYH10, LZTS3, INHBE, CSTF1, TEDC1, SGSM1, CANT1, TFE3, IFNAR1, ANKRD27, STRN3, GLG1, RITA1, RAB40B, GNPNAT1, CKMT1B, PRC1, GART, DDX6, RHOF, GNG13, UBL4A, ABCC8, SKIDA1, RAI1, CACNG1, TLNRD1, HSD11B1L, NOG, ZNF778, RNF6, CACNA1I, AGAP2, CYB561, CSNK1G1, HK1, FKBP4, SPINDOC, TMEM38A, DCC, XPNPEP1, ZNF57, ZDHHC22, SLC68A1, TBC1D16, PRMT1, TRIB1, BTBD10, MEIOC, ADAM11, PPTC7, MAP7D2, AP3D1, HSDL1, SEC23B, YPEL2, LRFN1, HPS6, PGAP6, EIF5, KNSTRN, ARMH4, STMN3, PI4KA, SFTPD, ZFP91, ATP2B3, ZFP28, KCNJ11, STXBP1, CPEB1, FBH1, TMEM117, BMP4, RAB22A, ZNF563, NRGN, VRK1, JPH4, HAPSTR1, MAPK6, PLA2G15, ASPHD2, SYAP1, STS, GEMIN4, NAP1L3, SNCG, PPP2R5B, NUMBL, GNAS, PNMA6F, CSRNP2, AKAP5, PLPPR2, TSHZ2, ACE, GLT8D2, DRG2, RSL1D1, DIRAS1, SPRED1, MRTFA, VSTM5, MEGF8, SYNJ1, SAMD10, DLG2, DSN1, ACOT4
Column: elife-70779-fig8-data2.xlsx-Raw_enrichment_results-Unnamed_425
Caption: of the adjusted p-value of each term. See also Figure 8—source data 1 and **Figure 8—source data 2**  Enrichment results of the genes in the consensus module (colored ‘turquoise’)

Genes (316): TDRD12, SGSH, SCN4A, TCF25, RTN4R, ZSCAN2, UPK2, ST8SIA5, MEAK7, PPP1R1A, EFTUD2, ZNF512B, CDKN1B, ITFG2, TERF2, NACC1, C11orf87, AURKA, USP47, PDCD7, AAGAB, TMEM185A, ELAVL3, ZNF239, KREMEN1, KIAA0753, CARMIL3, INSYN1, MARS1, AKR1E2, PPM1F, NUTM2E, SENP3, CSNK1G1, ADAM11, SHISA9, PRMT1, TMED3, ME3, DHPS, FAM161B, RASGRF1, DIAPH2, FASN, SIAH3, TP53I11, NKRF, HCCS, ALOX12B, CACNA1C, SEZ6, NOP56, RNF26, NEURL1, DRG2, KCNH6, TMED8, ASMT, FLT3, SMNDC1, MAPK3, SYT7, TMEFF1, RBFOX3, PFAS, BAHD1, TXNRD1, THOP1, MARCHF9, PKMYT1, RBBP7, CPNE6, ZNF324B, GDI1, CHRNA7, TLNRD1, JSRP1, AP3B2, KLLN, CHGA, GPR12, ZNF749, VPS26B, CLTC, BRAP, CACNA1H, TRMT61A, CDCA5, BCL11B, KBTBD4, LIN7B, PRPF40B, PCDH8, ZNF470, RERG, SULT4A1, CELF2, ZNF530, GNG3, EDN3, CYRIB, ZNF839, JKAMP, COQ6, RAC3, BIRC2, PTGES2, WAC, NIPA2, DNAJC5, ANKRD52, CORO6, TLE5, TSLIG3B, MEIOB, CAMTA2, OPCML, TP53TG3D, PANX1, MYO5A, ZFYVE1, MN1, FGF14, ZNF575, GPR68, KCNMB4, SEPTIN5, PSPN, ZNF181, FBXO3, ANKRD13D, NELL1, DKC1, MAPK8IP3, FAM120A, GOT1, GLYR1, VAT1L, NSMCE3, FAM110A, CARS1, NYNRIN, ZCCHC12, DACT1, STARD5, ALKBH6, INSM2, SPTB, CENPV, MYO15A, PPP4R4, TUBG2, TCEA2, DNAAF9, PRC1, NNAT, EIF2S3, COPB1, ZFP92, RAB27B, TFE3, SEC14L4, ZNF546, G6PD, RAB40B, POLR1G, FOXK2, RASL10B, SEPTIN3, PIN1, COL6A1, SAMM50, CKMT1A, SLC25A42, SIN3B, GNA11, BCL2L10, SF3B2, CNNM2, KIF12, SHC3, ICAM5, ABCC8, EEF1A2, PGM2L1, GPRASP2, KCNG1, GAD2, GSG1, BUB1B, TBCD, DCLRE1A, GNB1L, VPS33A, DGKH, BABAM1, AHNAK2, SH2D3C, PDCD2L, TOM1L2, VAPB, PHF20, WDR37, GPRIN2, PIP4K2B, GRIN2A, KBTBD3, TENM4, ACTR1A, PEAK1, CCDC86, SPRYD4, FAM209B, SEZ6L2, MCHR1, BCL7A, HSDL1, CRK, ADAMTS8, ACE, ACACA, KLHL42, PPRC1, IDS, OGFOD1, SLC12A5, CPNE7, FIGNL2, SYP, PLBD2, MPPE1, INTS6, GART, ST8SIA2, TSC22D3, AKAP11, ACTN1, URB1, SNAPC3, FBXO21, RBFA, ZWILCH, PRMT7, NXPH3, GCAT, VAT1, ANKRD29, RCVRN, C11orf71, HERC1, PSMD12, STT3A, EPS15L1, SLC5A2, SLC5A3, SLC16A8, GSPT1, B4GALT5, MOCS3, TM9SF4, ZFTA, OCEL1, MARK2, ANXA11, LRRC56, KCNC1, SRP54, HEXIM1, CABP7, CNTN5, EIF1AD, CDKN3, BORCS8, TIMM50, CMTM1, DGKE, TMOD2, NLGN4Y, NELL2, SLC24A3, B9D2, ZNF689, PNCK, KRT81, CNFN, C2CD4C, PTF1A, FMNL1, SHC2, MSL1, CPT1C, ABHD8, ARG2, SNAP29, APC2, DENND1A, EIF1AX, MBD2, DET1, TSPAN7, ELMOD1, PRICKLE1, SLC25A17, AKAP10, RBP5, FBXW8, RAB40C, HPS4, CDH3, TACR2, ASS1, SPRED3, IPO7, UBE2I, SARM1, TPM1
Column: elife-70779-fig8-data2.xlsx-Raw_enrichment_results-Unnamed_426
Caption: of the adjusted p-value of each term. See also Figure 8—source data 1 and **Figure 8—source data 2**  Enrichment results of the genes in the consensus module (colored ‘turquoise’)

Genes (323): LASP1, CNKSR2, LHX2, STIM1, ZNF324, USP10, NECAB2, ESYT1, HAS3, ASAP1, FAM174B, UNC119, CCNY, LIPC, SMPD3, RTN1, JKAMP, CDHR1, MAP3K14, BORCS8, NEDD4L, SAMD10, RAE1, TPSB2, THYN1, C2CD4C, RYR1, PIF1, AAGAB, ABCB9, ZNF280B, MADCAM1, COQ6, RIOX1, SCARF2, ARHGAP20, SERP2, PARN, ZNF549, RASGRP1, ZNF181, ATP9A, FAIM2, THNSL1, GNB5, CABYR, GPRASP3, ZNF554, ZNF169, FKBP4, FEN1, XK, SLC37A4, ZFP3, DMKN, CS, CSTF1, QTGAL, PLD6, PUS7L, KCTD13, GCH1, PRPF19, FAM180B, BAG5, NOS1, COL27A1, GMPR2, SELENOV, WDR45, RHNO1, AASDHPPT, REPS2, SPATA2, CYP46A1, SSTR1, PGRMC1, CPNE6, TNPO2, PGBDF, USP2, METTL1, EPB41L1, ZNF585A, WDR76, VPS26B, SCARB1, PRPS2, NOPCHAP1, OPA3, GID4, PTPRO, UBL4A, SEC14L4, SMIM17, B3GNT4, ARSG, DRP2, CLIP3, ATP1A3, FAAP24, IFIT1, CTR9, ZNF154, RANGAP1, MTFMT, GLS2, DNM1, GIT1, TMEM191C, STOML1, ST13, LOC102724200, ZNF473, NMT1, PPP1CA, NBR1, KIF5A, CALCA, GAS7, LSM14B, LIN52, SYT15, HTR2A, GOLGA8H, HACD3, PRDM11, ZFP64, GLCE, BAIAP3, PITPNB, MOAP1, CBX8, DCAF11, SPOP, ACBD4, SLC38A1, SLC5A3, ADAD2, DNMT3B, SPIRE2, DNAJA4, RCOR2, BAIAP2L2, DYM, KCNE2, SYNJ1, AFG3L2, ADISSP, CHAF1B, HEXIM2, TCF20, MEAK7, DUSP5, PNPLA3, VPS35, HES7, TRUB1, TBCD, RSPO4, IKBKG, SH3GL2, CA12, SLC26A11, CSNK1D, MC1R, SLC35E1, TLNRD1, GTPBP3, ABHD8, ACSL4, HAPLN4, TRAF3, FAABTP, DUS1L, ARVCF, PHLDB3, TRPC6, H4C16, AKAP11, SFTPD, HRK, WASHC2C, FAM241B, PTRH2, C19orf73, C15orf61, MESP2, XIAP, SYNGR3, IER2, MYH10, METTL22, ZNF653, SLC7A1, EFL1, NAA20, ZNF512B, CKS2, ZNF780A, NLGN4X, BCL2L10, VPS33B, LINGO3, CLDN6, CFAP119, RASL10A, REXO1, ALKBH5, NUP93, EXOSC6, GNAZ, RTL10, FXR2, ANO5, ST8SIA3, PDGFD, ZNF592, CAPRIN1, AP2A1, POLD3, CCR10, CCDC47, JAG2, CDH22, TTC9C, CCDC32, INA, SFXN2, PACS1, PRDM12, KRT8, RAPGEFL1, TUBGCP5, CADM1, ZGLP1, ELOVL3, ACVR1B, RDH11, LRRC37A3, VSTM2L, SAMD15, HOMER2, RTL6, SLC12A6, EIF3L, AKAP1, USP12, USP22, RAB15, XRCC1, DISP2, DACH1, CALML3, SLC39A9, DEAF1, CCDC88C, TEX30, DKK3, FAM234B, TMED3, CACNG5, RRAD, CELF5, STN1, KCNC1, SERGEF, MEIOB, UTP14C, WDR24, SLC43A2, VSTM5, PTHLH, MIEF2, REXO5, CWF19L1, UPF2, STXBP6, STMN3, GPR83, PTPRA, GNAS, ANKRD26, PATE2, TESC, SPINDOC, SYTL2, G6PD, CD99L2, CASK, HECTD4, PDZD4, PPP1R3F, CST6, MN1, ST6GALNAC6, NCAN, SLC35E4, OPCML, SLC6A4, PCNT, PFKP, BABAM1, ATF7IP2, CCDC7, SHC2, ZNHIT2, KRABD5, STARD5, ZNF48, TADA2A, PLPPR1, TUNAR, SLN, GNA11, ZFY, SHISA9, LOC122526780, KPNA2, MRTFB, SLC25A41, CLSTN3, INSM2
Column: elife-70779-fig8-data2.xlsx-Raw_enrichment_results-Unnamed_427
Caption: of the adjusted p-value of each term. See also Figure 8—source data 1 and **Figure 8—source data 2**  Enrichment results of the genes in the consensus module (colored ‘turquoise’)

Paper: PMC9005191 (part 46 of 167)
